Source: Rummagene, which extracts columns of genes from supplementary tables. Genes are given as human symbols even where the study used another organism, and not in the table's order.

Genes (12): TNFRSF18, TNFRSF9, TNFRSF12A, TNFRSF8, EDA2R, CD27, LTBR, TNFRSF4, TNFRSF11A, FAS, TNFRSF1A, CD40
Column: cancers-16-04070.nxml-Table_1-Receptor_Symbol_s

Paper: PMC11640334
